Paper: PMC10792456
Gene lists read by software from the paper's tables and supplementary files (Rummagene). Names were converted to human gene symbols, whatever the organism studied; row order is not kept.

Column: main.nxml-Table_2-Formulation; main.nxml-Table_6-Formulation
Genes (11): F3 F7 F12 F10 ATP5PF F2 F5 F8 F11 MAMLD1 F9
